Paper: PMC9330287
Source: Rummagene, which extracts columns of genes from supplementary tables. Genes are given as human symbols even where the study used another organism, and not in the table's order.

Column: ac1c05487_si_002.xlsx-Table_S3-Unnamed_1
Caption: ac1c05487_si_002.xlsx
Genes (514): AARS1, ACAA2, ACAT1, ACAT2, ACLY, ACOT7, ACTG1, ACTL8, AHCY, AHNAK, AHSA1, AK2, AKAP13, ALDOA, ALDOC, ALYREF, ANP32A, ANP32E, ANXA11, ANXA2, ANXA5, ANXA7, APRT, ARCN1, ARFGEF3, ARHGDIB, ARPC3, ARPP19, ASS1, ATAD3A, ATG3, ATIC, ATL3, ATP2A2, ATP2A3, ATP5F1A, ATP5F1B, ATP5F1C, ATP5F1D, ATP5IF1, ATP5ME, ATP5MG, ATP5PB, ATP5PD, ATP5PF, ATP5PO, ATP6V1C1, B3GNT7, BANF1, BCAP31, BICD1, BOLA2, BRD2, BTF3, C1QBP, CACNA1H, CACYBP, CALML3, CALR, CANX, CAP1, CAPRIN1, CAPZA1, CAPZB, CARHSP1, CARMIL1, CBX3, CCT2, CCT3, CCT4, CCT5, CCT6A, CCT7, CCT8, CDC37, CDC42, CFL1, CHCHD2, CHMP2A, CHMP3, CIRBP, CLIC1, CLTC, CNDP2, COA4, COPA, CORO1A, COX6B1, COX7A2, CPNE3, CPSF1, CS, CSE1L, CSTB, CTSB, CYB5B, CYRIB, DBI, DCD, DDB1, DDOST, DDT, DDX5, DHX9, DIP2A, DLAT, DLD, DNAJB11, DNAJC8, DPP3, DPYSL5, DSTN, DUT, EBP, EDF1, EEF1B2, EEF1D, EEF1G, EEF2, EIF1, EIF2S1, EIF3B, EIF3G, EIF3J, EIF3K, EIF3L, EIF4A1, EIF4B, EIF4G1, EIF4H, EIF5A, ELAVL1, ENO1, EPRS1, ERH, ERP29, ESYT2, ETF1, ETFA, ETFB, EZR, FAM53B, FARSA, FARSB, FASN, FH, FKBP1A, FLG2, FUBP1, FUS, FYN, G3BP1, G6PD, GALNT3, GANAB, GAPDH, GART, GDI2, GLO1, GOT2, GPI, H1-2, H1-3, H1-4, H4C1, HCFC2, HCLS1, HDGF, HIRIP3, HLA-B, HLA-C, HM13, HMGA1, HMGB1, HMGB2, HMGN1, HMGN2, HNRNPA0, HNRNPA1, HNRNPA2B1, HNRNPA3, HNRNPAB, HNRNPC, HNRNPD, HNRNPDL, HNRNPF, HNRNPH1, HNRNPH3, HNRNPK, HNRNPL, HNRNPM, HNRNPR, HNRNPU, HPRT1, HSD17B10, HSP90AA1, HSP90AB1, HSP90B1, HSPA4, HSPA5, HSPA8, HSPA9, HSPB1, HSPD1, HSPE1, HSPH1, HYOU1, IDH2, IDI1, IFI30, ILF2, ILF3, IMPDH2, IPO5, IQGAP1, JCHAIN, KARS1, KCNK9, KHSRP, KPNB1, KPRP, KRT1, KRT10, KRT14, KRT17, KRT5, KRT6B, KRT77, KRT9, LBR, LCP1, LDHA, LDHB, LGALS1, LMAN1, LMAN2, LMNA, LMNB1, LRP5, LRPPRC, LRRC59, LSM8, LSP1, LZIC, MAGI2, MANF, MAT2A, MATR3, MCL1, MCM3, MCM4, MCM7, MDH1, MDH2, MIF, MSN, MTHFD1, MTPN, MYDGF, MYH9, MYL6, MZB1, NACA, NAP1L1, NASP, NLN, NME1, NME2, NPM1, NUCLEOLIN, NUDC, NUTF2, OLA1, OTUB1, P4HB, PA2G4, PABPC1, PABPC4, PAICS, PARK7, PARP1, PCBP1, PCBP2, PCNA, PDAP1, PDCD5, PDCD6IP, PDHB, PDIA3, PDIA4, PDIA6, PEBP1, PFDN2, PFDN5, PFDN6, PFN1, PGAM1, PGD, PGK1, PHB1, PHB2, PHLDB2, PKM, PLP2, PLS3, POLG2, PPA1, PPIA, PPIB, PPIG, PPP1R14B, PRDX1, PRDX2, PRDX3, PRDX4, PRDX5, PRDX6, PRKAR2A, PRKCSH, PRPF8, PSAP, PSMA1, PSMA2, PSMA3, PSMA4, PSMA5, PSMA6, PSMA7, PSMB1, PSMB3, PSMB6, PSMC2, PSMC5, PSMC6, PSMD13, PSMD14, PSMD2, PSMD3, PSME1, PSME2, PSME3, PTGES3, PTMA, PTPRA, PUF60, PVALB, RAB7A, RAB8A, RACK1, RAN, RANBP1, RARS1, RBBP4, RBBP7, RBM8A, RBMX, RCC2, REEP5, RHOA, RNPEP, RO60, RPL10A, RPL11, RPL12, RPL13, RPL13A, RPL14, RPL17, RPL18, RPL18A, RPL21, RPL22, RPL23, RPL23A, RPL27, RPL28, RPL29, RPL3, RPL31, RPL34, RPL35, RPL38, RPL4, RPL5, RPL6, RPL7, RPL7A, RPL8, RPL9, RPLP0, RPLP1, RPLP2, RPN1, RPN2, RPS11, RPS12, RPS13, RPS14, RPS16, RPS18, RPS19, RPS2, RPS20, RPS23, RPS25, RPS28, RPS3, RPS3A, RPS4X, RPS5, RPS6, RPS7, RPS8, RPS9, RPSA, RRBP1, RSL1D1, RTCB, S100A11, S100A4, SCP2, SERBP1, SF3A3, SF3B1, SFN, SFPQ, SH3BGRL3, SHMT2, SKP1, SLC25A3, SLC25A5, SLC25A6, SLC2A1, SMPD2, SND1, SNRNP200, SNRPA1, SNRPD1, SNRPD2, SNU13, SOD1, SPAG1, SRM, SRSF1, SRSF7, SSB, SSBP1, SSR1, SSR3, SSR4, STIP1, STMN1, STT3A, STXBP1, SUB1, SUPT16H, SURF4, SYNCRIP, TAF15, TAGLN2, TALDO1, TBCA, TCP1, TFRC, TIMM13, TKT, TLN1, TLN2, TMA7, TMPO, TPD52, TPI1, TPM3, TRA2B, TRAP1, TRIM28, TRIP13, TRMT112, TUBA4A, TUBB, TUBB2B, TUBB4B, TUFM, TXN, TXNDC17, TXNDC5, TYMP, U2AF2, UBA1, UBE2L3, UBE2M, UGGT2, UNC93B1, UQCR10, VAPA, VARS1, VCP, VDAC1, VDAC2, VIM, VSIG4, WDR1, WDR11, WRN, XRCC5, XRCC6, YARS1, YBX1, YWHAB, YWHAE, YWHAG, YWHAQ, YWHAZ, ZYG11B

Column: ac1c05487_si_002.xlsx-Table_S4-Unnamed_2
Caption: ac1c05487_si_002.xlsx
Genes (498): AARS1, ACAA2, ACAT1, ACAT2, ACLY, ACOT7, ACTG1, ACTL8, AHCY, AHNAK, AHSA1, AK2, AKAP13, ALDOA, ALDOC, ALYREF, ANP32A, ANP32E, ANXA11, ANXA5, ANXA7, APRT, ARCN1, ARFGEF3, ARHGDIB, ARPC3, ARPP19, ASS1, ATAD3A, ATG3, ATIC, ATL3, ATP2A2, ATP2A3, ATP5F1A, ATP5F1B, ATP5F1C, ATP5F1D, ATP5IF1, ATP5ME, ATP5MG, ATP5PB, ATP5PD, ATP5PF, ATP5PO, ATP6V1C1, B3GNT7, BANF1, BCAP31, BICD1, BOLA2, BRD2, BTF3, C1QBP, CACNA1H, CACYBP, CALM3, CALML3, CALR, CANX, CAP1, CAPRIN1, CAPZA1, CAPZB, CARHSP1, CARMIL1, CBX3, CCT2, CCT3, CCT4, CCT5, CCT6A, CCT7, CCT8, CDC37, CDC42, CFL1, CHCHD2, CHMP2A, CHMP3, CIRBP, CLIC1, CLTC, CNDP2, COA4, COPA, CORO1A, COX6B1, COX7A2, CPNE3, CPSF1, CS, CSE1L, CSTB, CTSB, CYB5B, CYRIB, DBI, DCD, DDB1, DDOST, DDT, DHX9, DIP2A, DLAT, DLD, DNAJB11, DNAJC8, DPP3, DPYSL5, DSTN, DUT, EBP, EDF1, EEF1B2, EEF1D, EEF1G, EEF2, EIF1, EIF2S1, EIF3B, EIF3G, EIF3J, EIF3K, EIF3L, EIF4B, EIF4G1, EIF4H, EIF5A, ELAVL1, ENO1, EPRS1, ERH, ERP29, ESYT2, ETF1, ETFA, ETFB, EZR, FAM53B, FARSA, FARSB, FASN, FH, FKBP1A, FLG2, FUBP1, FUS, FYN, G3BP1, G6PD, GALNT3, GANAB, GAPDH, GART, GDI2, GLO1, GOT2, GPI, H1-2, H1-3, H1-4, H4C1, HCFC2, HCLS1, HDGF, HIRIP3, HLA-B, HLA-C, HM13, HMGA1, HMGB1, HMGB2, HMGN1, HMGN2, HNRNPA0, HNRNPA2B1, HNRNPA3, HNRNPAB, HNRNPD, HNRNPDL, HNRNPF, HNRNPH1, HNRNPH3, HNRNPK, HNRNPL, HNRNPM, HNRNPR, HNRNPU, HPRT1, HSD17B10, HSP90AA1, HSP90AB1, HSP90B1, HSPA4, HSPA5, HSPA8, HSPA9, HSPB1, HSPD1, HSPE1, HSPH1, HYOU1, IDH2, IDI1, IFI30, ILF2, ILF3, IMPDH2, IPO5, IQGAP1, JCHAIN, KARS1, KCNK9, KHSRP, KPNB1, KPRP, KRT1, KRT10, KRT17, KRT5, KRT6B, KRT77, KRT9, LBR, LCP1, LDHA, LDHB, LGALS1, LMAN1, LMAN2, LMNA, LMNB1, LRP5, LRPPRC, LRRC59, LSM8, LSP1, LZIC, MAGI2, MANF, MAT2A, MATR3, MCL1, MCM3, MCM4, MCM7, MDH1, MDH2, MIF, MSN, MTHFD1, MTPN, MYDGF, MYH9, MYL6, MZB1, NACA, NAP1L1, NASP, NLN, NME1, NPM1, NUCLEOLIN, NUDC, NUTF2, OLA1, OTUB1, P4HB, PA2G4, PABPC1, PABPC4, PAICS, PARK7, PARP1, PCBP1, PCBP2, PCNA, PDAP1, PDCD5, PDCD6IP, PDHB, PDIA3, PDIA4, PDIA6, PEBP1, PFDN2, PFDN5, PFDN6, PFN1, PGD, PGK1, PHB1, PHB2, PHLDB2, PKM, PLP2, PLS3, POLG2, PPA1, PPIA, PPIB, PPIG, PPP1R14B, PRDX1, PRDX2, PRDX3, PRDX4, PRDX5, PRDX6, PRKAR2A, PRKCSH, PRPF8, PSAP, PSMA1, PSMA2, PSMA3, PSMA4, PSMA5, PSMA6, PSMA7, PSMB1, PSMB3, PSMB6, PSMC2, PSMC6, PSMD13, PSMD14, PSMD2, PSMD3, PSME1, PSME2, PSME3, PTGES3, PTMA, PTPRA, PUF60, PVALB, RAB7A, RAB8A, RACK1, RAN, RARS1, RBBP4, RBBP7, RBM8A, RCC2, REEP5, RNPEP, RO60, RPL10A, RPL11, RPL12, RPL13, RPL14, RPL17, RPL18, RPL18A, RPL21, RPL22, RPL23, RPL23A, RPL27, RPL28, RPL29, RPL3, RPL31, RPL34, RPL35, RPL38, RPL4, RPL5, RPL6, RPL7, RPL7A, RPL8, RPL9, RPLP0, RPLP1, RPLP2, RPN1, RPN2, RPS11, RPS12, RPS13, RPS14, RPS16, RPS18, RPS19, RPS2, RPS20, RPS23, RPS25, RPS28, RPS3, RPS3A, RPS5, RPS6, RPS7, RPS8, RPS9, RPSA, RRBP1, RSL1D1, RTCB, S100A11, S100A4, SCP2, SERBP1, SF3A3, SF3B1, SFN, SFPQ, SH3BGRL3, SHMT2, SKP1, SLC25A3, SLC25A5, SLC25A6, SLC2A1, SMPD2, SND1, SNRNP200, SNRPA1, SNRPD1, SNRPD2, SNU13, SOD1, SPAG1, SRM, SRSF1, SRSF7, SSB, SSBP1, SSR1, SSR3, SSR4, STIP1, STT3A, STXBP1, SUB1, SUPT16H, SURF4, SYNCRIP, TAF15, TAGLN2, TALDO1, TBCA, TCP1, TFRC, TIMM13, TKT, TLN1, TLN2, TMA7, TMPO, TPD52, TPI1, TPM3, TRA2B, TRAP1, TRIM28, TRIP13, TRMT112, TUBA4A, TUBB, TUFM, TXN, TXNDC17, TXNDC5, TYMP, U2AF2, UBA1, UBE2L3, UBE2M, UGGT2, UNC93B1, UQCR10, VAPA, VARS1, VCP, VDAC1, VDAC2, VIM, VSIG4, WDR1, WDR11, WRN, XRCC5, XRCC6, YARS1, YBX1, YWHAB, YWHAE, YWHAG, YWHAQ, YWHAZ, ZYG11B

Column: ac1c05487_si_002.xlsx-Table_S5-Unnamed_1
Caption: ac1c05487_si_002.xlsx
Genes (495): AARS1, ACAA2, ACADVL, ACAT1, ACLY, ACO2, ACOT7, ACTB, ACTG1, ACTL8, ADSS2, AHCY, AHNAK, AHSA1, AIFM1, AK2, ALDOA, ALDOC, ANP32A, ANP32E, ANXA11, ANXA2, ANXA5, APEX1, ARHGAP23, ARHGDIA, ARHGDIB, ARPC3, ATAD3A, ATG3, ATIC, ATP2A2, ATP5F1A, ATP5F1B, ATP5F1C, ATP5F1D, ATP5IF1, ATP5ME, ATP5MF, ATP5PB, ATP5PD, ATP5PO, B2M, BANF1, BCAP31, BLVRA, BLVRB, BOLA2, BTF3, C1QBP, CACYBP, CALR, CANX, CAP1, CAPZA1, CARHSP1, CARMIL1, CBX3, CCT2, CCT3, CCT4, CCT5, CCT6A, CCT7, CCT8, CDC42, CFL1, CHCHD2, CIRBP, CKB, CLIC1, CLTC, CMIP, CNDP2, COPE, CORO1A, CORO1C, COX4I1, COX7A2, CPNE1, CS, CSE1L, CSTB, CTAG1A, CTSB, CYB5B, CYRIB, DAZAP1, DCD, DDOST, DDT, DDX1, DDX5, DES, DHX9, DLAT, DNAH8, DNAJB1, DNAJC8, DPP3, DPYSL5, DRG1, DSTN, DUT, EBP, EEF1B2, EEF1D, EEF1G, EEF2, EFTUD2, EGFL6, EIF1, EIF3F, EIF3G, EIF3J, EIF3K, EIF4A1, EIF4H, EIF5A, ELOB, ENO1, EPRS1, ERBIN, ERC1, ERH, ERP29, ETF1, ETFA, EXOC8, EZR, FARSB, FASN, FH, FKBP1A, FLG2, FUS, G3BP1, GALM, GANAB, GAPDH, GART, GDI2, GMPS, GOT2, GPI, H1-2, H1-3, H1-4, H4C1, HADHB, HCFC2, HCLS1, HDGF, HLA-A, HLA-B, HLA-C, HLA-G, HM13, HMGA1, HMGB1, HMGB2, HMGN1, HMOX2, HNRNPA0, HNRNPA1, HNRNPA2B1, HNRNPA3, HNRNPC, HNRNPD, HNRNPDL, HNRNPF, HNRNPH1, HNRNPH3, HNRNPK, HNRNPL, HNRNPM, HNRNPR, HNRNPU, HSD17B10, HSP90AA1, HSP90AB1, HSP90B1, HSPA4, HSPA5, HSPA8, HSPA9, HSPB1, HSPD1, HSPE1, HSPH1, HYOU1, ICAM1, IDH2, IFI30, ILF2, ILF3, IMPDH2, IPO5, IQGAP1, ITGB7, KARS1, KHSRP, KPNB1, KPRP, KRT1, KRT10, KRT14, KRT5, KRT9, LAP3, LBR, LCP1, LDHA, LDHB, LGALS1, LHFPL4, LMAN1, LMAN2, LMNA, LMNB1, LRPPRC, LRRC59, LUC7L2, LZIC, MAGEF1, MANF, MATR3, MCM3, MCM6, MCM7, MDH1, MDH2, MSN, MTPN, MYH9, MYL6, MZB1, NAA16, NAA50, NACA, NAMPT, NAP1L1, NASP, NAXE, NME1, NOLC1, NONO, NOP56, NPM1, NUCLEOLIN, NUDC, NUDT5, OLA1, OR2A5, OTUB1, P4HB, PA2G4, PABPC1, PAICS, PARK7, PARP1, PCBP1, PCBP2, PCNA, PDCD5, PDCD6IP, PDHB, PDIA3, PDIA4, PDIA6, PDP2, PEBP1, PFDN2, PFDN6, PFKM, PFN1, PGAM1, PGD, PGK1, PHB1, PHB2, PIN4, PKM, PLS3, PNP, PPA1, PPIA, PPIB, PPM1G, PPP1R14B, PRDX1, PRDX2, PRDX3, PRDX5, PRDX6, PRKCQ, PRKCSH, PRMT1, PRPF8, PSAP, PSMA1, PSMA2, PSMA3, PSMA4, PSMA5, PSMA6, PSMA7, PSMB1, PSMB3, PSMC2, PSMC3, PSMC4, PSMC6, PSMD11, PSMD2, PSMD3, PSMD6, PSME1, PSME2, PSME3, PTBP1, PTGES3, PTMA, PVALB, RAB7A, RACK1, RAN, RBM25, RBM8A, RBMX, RCC2, REEP5, RPA1, RPA3, RPL10A, RPL11, RPL12, RPL13, RPL14, RPL15, RPL17, RPL21, RPL22, RPL23, RPL23A, RPL24, RPL27, RPL27A, RPL28, RPL29, RPL3, RPL31, RPL34, RPL35, RPL35A, RPL36A, RPL38, RPL4, RPL5, RPL6, RPL7, RPL7A, RPL8, RPL9, RPLP0, RPLP1, RPLP2, RPN1, RPN2, RPS11, RPS12, RPS13, RPS14, RPS16, RPS17, RPS18, RPS19, RPS2, RPS20, RPS21, RPS23, RPS25, RPS26, RPS28, RPS3, RPS3A, RPS4X, RPS5, RPS6, RPS7, RPS8, RPS9, RPSA, RRBP1, RSL1D1, RTCB, RUVBL2, S100A11, S100A4, SART1, SEC61B, SERBP1, SET, SF3B1, SF3B3, SFN, SFPQ, SH3RF2, SHMT2, SKP1, SLC25A3, SLC25A5, SLC25A6, SND1, SNRPA, SNRPA1, SNRPB2, SNRPD2, SNRPD3, SNU13, SOD1, SRM, SRP14, SRPRB, SRSF1, SRSF3, SSB, SSBP1, SSR1, SSR3, SSR4, STIP1, STMN1, STMN2, SUB1, SYNCRIP, TAF15, TAGLN2, TALDO1, TBCA, TCP1, TFRC, TIMM13, TKT, TLN1, TLN2, TMPO, TPD52, TPI1, TPM3, TRA2B, TRAP1, TRIM28, TRIP13, TRMT112, TRMT6, TTC3, TTLL12, TUBA4A, TUBB, TUBB2B, TUBB4B, TUFM, TULP1, TXN, TXNDC17, TXNDC5, TYMP, U2AF2, UAP1, UBA1, UFC1, UGP2, UNC93B1, UTRN, VARS1, VCP, VDAC1, VDAC2, VIM, VPS35, WDR11, WDR12, XRCC5, XRCC6, YARS1, YBX1, YWHAB, YWHAE, YWHAG, YWHAH, YWHAQ, YWHAZ, ZFYVE26, ZYG11B

Column: ac1c05487_si_002.xlsx-Table_S6-Unnamed_1
Caption: ac1c05487_si_002.xlsx
Genes (495): AARS1, ACAA2, ACADVL, ACAT1, ACLY, ACO2, ACOT7, ACTG1, ACTL8, ADSS2, AHCY, AHNAK, AHSA1, AIFM1, AK2, ALDOA, ALDOC, ANP32E, ANXA11, ANXA5, APEX1, ARHGAP23, ARHGDIA, ARHGDIB, ARPC3, ATAD3A, ATG3, ATIC, ATP5F1A, ATP5F1B, ATP5F1C, ATP5F1D, ATP5IF1, ATP5ME, ATP5MF, ATP5PB, ATP5PD, ATP5PF, ATP5PO, B2M, BANF1, BCAP31, BLVRA, BLVRB, BOLA2, BTF3, C1QBP, CACYBP, CALR, CANX, CAP1, CAPZB, CARHSP1, CARMIL1, CBX3, CCT2, CCT3, CCT4, CCT5, CCT6A, CCT7, CCT8, CDC42, CFL1, CHCHD2, CIRBP, CKB, CLIC1, CLTC, CMIP, CNDP2, COPE, CORO1A, CORO1C, COX4I1, COX7A2, CPNE1, CS, CSE1L, CSTB, CTAG1A, CTSB, CYB5B, CYRIB, DAZAP1, DCD, DDOST, DDRGK1, DDT, DDX1, DDX5, DES, DHX9, DLAT, DMWD, DNAH8, DNAJB1, DNAJC8, DPP3, DPYSL5, DRG1, DSTN, DUT, EBP, EEF1B2, EEF1D, EEF1G, EEF2, EFTUD2, EGFL6, EIF1, EIF3F, EIF3G, EIF3J, EIF3K, EIF4B, EIF4H, EIF5A, ELOB, ENO1, EPRS1, ERBIN, ERC1, ERH, ERP29, ETF1, ETFA, EXOC8, EZR, FAM53B, FARSA, FARSB, FASN, FH, FKBP1A, FLG2, FUS, G3BP1, GALM, GANAB, GAPDH, GART, GDI2, GMPS, GOT2, GPI, H1-2, H1-3, H1-4, H4C1, HADHB, HCFC2, HCLS1, HDGF, HLA-A, HLA-B, HLA-C, HLA-G, HM13, HMGA1, HMGB1, HMGB2, HMGN1, HMOX2, HNRNPA0, HNRNPA2B1, HNRNPA3, HNRNPD, HNRNPDL, HNRNPF, HNRNPH1, HNRNPH3, HNRNPK, HNRNPL, HNRNPM, HNRNPR, HNRNPU, HSD17B10, HSP90AA1, HSP90AB1, HSP90B1, HSPA4, HSPA5, HSPA8, HSPA9, HSPB1, HSPD1, HSPE1, HSPH1, HYOU1, ICAM1, IDH2, IFI16, IFI30, ILF2, ILF3, IMPDH2, IPO5, IQGAP1, ITGB7, KARS1, KPNB1, KPRP, KRT1, KRT10, KRT17, KRT5, KRT6B, KRT9, LAP3, LBR, LCP1, LDHA, LDHB, LGALS1, LHFPL4, LMAN1, LMAN2, LMNA, LMNB1, LRPPRC, LRRC59, LUC7L2, LZIC, MAGEF1, MAN2A1, MANF, MATR3, MCM3, MCM6, MCM7, MDH1, MDH2, MSN, MTPN, MYH9, MYL6, MZB1, NAA16, NAA50, NACA, NAMPT, NAP1L1, NASP, NAXE, NME1, NOLC1, NONO, NOP56, NPM1, NUCLEOLIN, NUDC, NUDT5, OLA1, OR2A5, OTUB1, P4HB, PA2G4, PABPC1, PAICS, PARK7, PARP1, PCBP1, PCBP2, PCNA, PDCD5, PDCD6IP, PDHB, PDIA3, PDIA4, PDIA6, PDP2, PEBP1, PFDN2, PFDN6, PFKM, PFN1, PGAM1, PGD, PGK1, PHB1, PHB2, PIN4, PKM, PLS3, PNP, POLR2H, PPA1, PPIA, PPIB, PPM1G, PPP1R14B, PRDX1, PRDX2, PRDX3, PRDX5, PRDX6, PRKCQ, PRKCSH, PROSER2, PRPF8, PSAP, PSMA1, PSMA2, PSMA3, PSMA4, PSMA5, PSMA6, PSMB1, PSMB3, PSMC2, PSMC3, PSMC4, PSMC6, PSMD11, PSMD2, PSMD3, PSMD6, PSME1, PSME2, PSME3, PTBP1, PTGES3, PTMA, PVALB, RAB7A, RACK1, RAN, RBM25, RBM8A, RCC2, REEP5, RHOA, RPA1, RPA3, RPL10A, RPL11, RPL12, RPL13, RPL14, RPL15, RPL17, RPL21, RPL22, RPL23, RPL23A, RPL24, RPL27, RPL27A, RPL28, RPL29, RPL3, RPL31, RPL34, RPL35, RPL35A, RPL36A, RPL38, RPL4, RPL5, RPL6, RPL7, RPL7A, RPL8, RPL9, RPLP1, RPLP2, RPN1, RPN2, RPS11, RPS12, RPS13, RPS14, RPS16, RPS17, RPS18, RPS19, RPS2, RPS20, RPS21, RPS23, RPS25, RPS26, RPS28, RPS3, RPS3A, RPS5, RPS6, RPS7, RPS8, RPS9, RPSA, RRBP1, RSL1D1, RTCB, RUVBL2, S100A11, S100A4, SART1, SEC61B, SERBP1, SF3B1, SF3B3, SFN, SFPQ, SH3BGRL3, SH3RF2, SHMT2, SKP1, SLC25A3, SLC25A5, SLC25A6, SND1, SNRPA, SNRPA1, SNRPB2, SNRPD2, SNRPD3, SNU13, SOD1, SPTAN1, SRM, SRP14, SRPRB, SRSF1, SRSF3, SSB, SSBP1, SSR1, SSR3, SSR4, STIP1, STMN1, STMN2, SUB1, SURF4, SYNCRIP, TAF15, TAGLN2, TALDO1, TBCA, TCP1, TFRC, TIMM13, TKT, TLN1, TLN2, TMPO, TPD52, TPI1, TPM3, TRA2B, TRAP1, TRIM28, TRIP13, TRMT112, TRMT6, TTC3, TTLL12, TUBA4A, TUBB2B, TUFM, TULP1, TXN, TXNDC17, TXNDC5, TYMP, U2AF2, UAP1, UBA1, UFC1, UGP2, UNC93B1, UTRN, VARS1, VCP, VDAC1, VDAC2, VIM, VPS35, VSIG4, WDR11, WDR12, XRCC5, XRCC6, YARS1, YBX1, YWHAB, YWHAE, YWHAG, YWHAH, YWHAQ, YWHAZ, ZFYVE26, ZYG11B

Column: ac1c05487_si_002.xlsx-Table_S7-Unnamed_1
Caption: ac1c05487_si_002.xlsx
Genes (752): AARS1, AASDHPPT, ABCC1, ABHD10, ACAD9, ACAT1, ACBD3, ACLY, ACO2, ACTB, ACTG1, ACTN4, ACTR2, ACTR3, ADAMTS16, ADSS2, AHCY, AHNAK, AHSA1, AIFM1, AK2, AKR1A1, ALDOA, ALDOC, ALG9, ALYREF, ANP32A, ANP32B, ANP32E, ANXA11, ANXA2, ANXA5, ANXA6, ANXA7, APEX1, API5, APRT, ARCN1, ARHGDIA, ARHGDIB, ARHGEF2, ARL6IP5, ARPC2, ARPC3, ARPC4, ASB14, ASNS, ASS1, ATIC, ATP2A2, ATP5F1A, ATP5F1B, ATP5F1C, ATP5F1D, ATP5IF1, ATP5ME, ATP5PD, ATP5PF, ATP5PO, B2M, BANF1, BCAP31, BCAS2, BOLA2, BRF1, BSG, BTF3, BUD31, C1QBP, CACYBP, CALML3, CALR, CALU, CAND1, CANX, CAP1, CAPRIN1, CAPZA1, CAPZB, CARHSP1, CBR1, CBX3, CCT2, CCT3, CCT4, CCT5, CCT6A, CCT7, CCT8, CD44, CD48, CD59, CD74, CDC42, CDV3, CFL1, CHMP4B, CIRBP, CLIC1, CLIC4, CLTC, CMPK1, CNBP, CNDP2, CNN2, CNPY2, COPA, COPB2, COPE, COPS2, COPZ1, CORO1A, CORO1C, COX4I1, COX5A, COX6B1, COX6C, COX7A2, COX7C, CPSF1, CREG1, CRIP1, CS, CSE1L, CSTB, CTAG2, CTSD, CYB5B, CYCS, CYRIB, DAAM2, DAZAP1, DBI, DCD, DDB1, DDOST, DDT, DDX1, DDX17, DDX18, DDX21, DDX39A, DDX3X, DDX5, DES, DHX15, DHX9, DKC1, DLAT, DLD, DNAJA1, DNAJA2, DNAJA3, DNAJB1, DNAJB11, DNAJC19, DNAJC8, DPP3, DPYSL2, DSTN, DUT, DYNC1H1, ECHS1, ECI1, EEF1B2, EEF1D, EEF1G, EEF2, EFTUD2, EIF1, EIF2S1, EIF2S2, EIF3A, EIF3B, EIF3F, EIF3G, EIF3H, EIF3I, EIF3J, EIF3K, EIF3L, EIF4A1, EIF4A3, EIF4B, EIF4G1, EIF4H, EIF5, EIF5A, ELAVL1, ELOB, EMD, EMG1, ENO1, EPRS1, ERAP1, ERH, ERP29, ERP44, ETF1, ETFA, EWSR1, EZR, FABP5, FAH, FARSA, FARSB, FASN, FAT3, FBL, FDPS, FEN1, FERMT3, FH, FKBP11, FKBP1A, FKBP2, FKBP3, FKBP4, FLAD1, FLG, FLNA, FRMD4B, FSBP, FUS, G3BP1, G3BP2, G6PD, GABARAPL2, GALM, GANAB, GAPDH, GART, GCN1, GDI1, GDI2, GET4, GFPT1, GLO1, GLRX3, GNAI2, GOT1, GOT2, GPI, GRPEL1, GRSF1, GSS, GSTP1, GYG1, H1-2, H1-3, H1-4, H1-5, H2AC21, H2AX, H4C1, HADH, HADHA, HADHB, HARS1, HBP1, HCLS1, HDGF, HINT1, HLA-A, HLA-B, HLA-DRA, HM13, HMGA1, HMGB1, HMGB2, HMGN2, HMGN5, HNRNPA0, HNRNPA1, HNRNPA2B1, HNRNPA3, HNRNPAB, HNRNPC, HNRNPD, HNRNPDL, HNRNPF, HNRNPH1, HNRNPH3, HNRNPK, HNRNPL, HNRNPM, HNRNPR, HNRNPU, HP1BP3, HPRT1, HSD17B10, HSD17B12, HSP90AA1, HSP90AB1, HSP90B1, HSPA4, HSPA5, HSPA8, HSPA9, HSPB1, HSPD1, HSPE1, HSPH1, HYOU1, IARS1, IDH2, IFI30, IGF2R, IGLL5, ILF2, ILF3, IMMT, IMPDH2, INPP5D, IPO5, IPO9, IQGAP1, ITGA3, JCHAIN, KARS1, KATNAL2, KHDRBS1, KHSRP, KIF5C, KPNB1, KRT1, KRT10, KRT14, KRT2, KRT9, LAMP1, LAMP2, LAP3, LCP1, LDHA, LDHB, LGALS1, LIMS2, LMAN1, LMAN2, LMNA, LMNB1, LONP1, LRP5, LRPPRC, LRRC59, LSM8, LSP1, LTV1, LUC7L2, LYPLA1, LZIC, MACROH2A1, MAGEA4, MAGEC1, MANF, MAP1S, MAPRE1, MARCKS, MAT2A, MATR3, MCM2, MCM3, MCM4, MCM5, MCM6, MCM7, MDH1, MDH2, ME2, MESD, MIF, MORN3, MRPL12, MRPL49, MRPL9, MSN, MT-ATP6, MTHFD1, MTPN, MYCBP, MYDGF, MYH14, MYH9, MYL6, MZB1, NACA, NAMPT, NANS, NAP1L1, NARS1, NASP, NAXE, NDUFA10, NDUFA5, NDUFAF4, NDUFB10, NEDD8, NES, NHERF1, NME1, NME2, NMT1, NOL8, NOLC1, NONO, NOP58, NPEPPS, NPM1, NPM3, NSUN4, NUCLEOLIN, NUDC, NUDT21, NUMA1, OAT, OCIAD1, OGDH, OLA1, OPA1, OTUB1, OXCT1, P4HB, PA2G4, PABPC1, PABPC4, PAGE5, PAICS, PARK7, PARP1, PCBP1, PCBP2, PCK2, PCNA, PDAP1, PDHB, PDIA3, PDIA4, PDIA6, PDLIM1, PEBP1, PFAS, PFDN2, PFDN5, PFDN6, PFKP, PFN1, PGAM1, PGD, PGGT1B, PGK1, PGLS, PHB1, PHB2, PHF20L1, PHGDH, PHPT1, PICALM, PKM, PLP2, PMPCB, PNP, POLR1B, PPA1, PPIA, PPIB, PPM1G, PPP2R1A, PRDX1, PRDX2, PRDX3, PRDX4, PRDX5, PRDX6, PRKCSH, PRKDC, PRMT1, PRPF8, PRPSAP2, PSAP, PSAT1, PSMA1, PSMA2, PSMA3, PSMA4, PSMA5, PSMA6, PSMA7, PSMB1, PSMB2, PSMB3, PSMB4, PSMB5, PSMB6, PSMC1, PSMC2, PSMC3, PSMC4, PSMC5, PSMC6, PSMD11, PSMD13, PSMD14, PSMD2, PSMD3, PSMD7, PSME1, PSME2, PSME3, PSMF1, PTBP1, PTGES3, PTMA, PTRH2, PYCR2, RAB10, RAB1B, RAB5C, RAB7A, RACK1, RAD23B, RAN, RANBP1, RANGAP1, RBBP4, RBKS, RBM39, RBM8A, RBMX, RCN1, REXO2, RMDN3, RNPS1, RPA3, RPL10, RPL10A, RPL11, RPL12, RPL13, RPL13A, RPL14, RPL15, RPL17, RPL18, RPL18A, RPL19, RPL21, RPL22, RPL23, RPL23A, RPL24, RPL27, RPL27A, RPL28, RPL29, RPL30, RPL31, RPL32, RPL34, RPL35, RPL35A, RPL37, RPL38, RPL4, RPL5, RPL6, RPL7, RPL7A, RPL8, RPL9, RPLP0, RPLP1, RPLP2, RPN1, RPN2, RPRD1B, RPS10, RPS11, RPS12, RPS13, RPS14, RPS15, RPS15A, RPS16, RPS17, RPS18, RPS19, RPS2, RPS20, RPS21, RPS23, RPS24, RPS25, RPS26, RPS27, RPS28, RPS3, RPS3A, RPS4X, RPS5, RPS6, RPS7, RPS8, RPS9, RPSA, RRBP1, RRM2, RSL1D1, RTCB, RUVBL1, RUVBL2, S100A11, S100A4, SAFB, SAP18, SEC61B, SERBP1, SET, SF1, SF3B1, SF3B2, SFN, SFPQ, SHMT2, SKIL, SKP1, SLC1A5, SLC25A3, SLC25A31, SLC25A5, SLC25A6, SLC2A1, SLC3A2, SLIRP, SMPD2, SND1, SNRNP200, SNRPA1, SNRPD1, SNRPD2, SNRPD3, SNRPE, SNRPF, SNU13, SOD1, SPCS2, SPTAN1, SPTBN2, SRP14, SRP68, SRSF1, SRSF10, SRSF2, SRSF3, SRSF5, SRSF6, SRSF7, SSB, SSBP1, SSR1, SSR3, SSR4, SSRP1, STIP1, STK4, STMN1, STMN2, STT3A, STXBP1, SUB1, SUMO2, SURF4, SYNCRIP, TAF15, TAGLN2, TALDO1, TARS1, TBCA, TCP1, TFRC, TIMM13, TIMM50, TKT, TLN1, TMCO1, TMED10, TMED2, TMEM109, TMPO, TMSB4X, TNS3, TOP1, TOP2A, TPD52, TPI1, TPM3, TPR, TPT1, TRA2B, TRAP1, TRAPPC12, TRIM25, TRIM28, TRMT112, TRUB1, TSN, TUBA4A, TUBB, TUBB4B, TUFM, TWF2, TXN, TXN2, TXNDC5, TYMP, U2AF2, UAP1, UBA1, UBAP2L, UBE2L3, UBE2N, UCHL1, UFC1, UFM1, UGP2, USF3, USO1, USP14, USP5, UTP3, UTS2, VARS1, VCP, VDAC1, VDAC2, VDAC3, VIM, VPS35, WARS1, WDR1, XPO1, XRCC5, XRCC6, YARS1, YBX1, YWHAB, YWHAE, YWHAG, YWHAH, YWHAQ, YWHAZ, ZNF207

Column: ac1c05487_si_002.xlsx-Table_S9-Unnamed_1
Caption: ac1c05487_si_002.xlsx
Genes (722): AARS1, AASDHPPT, ABCC1, ABHD10, ACAD9, ACAT1, ACBD3, ACLY, ACO2, ACTB, ACTG1, ACTN4, ACTR2, ACTR3, ADAMTS16, ADSS2, AHCY, AHNAK, AHSA1, AIFM1, AK2, AKR1A1, ALDOA, ALDOC, ALG9, ALYREF, ANP32A, ANP32B, ANP32E, ANXA11, ANXA5, ANXA6, ANXA7, APEX1, API5, APRT, ARCN1, ARHGDIA, ARHGDIB, ARHGEF2, ARL6IP5, ARPC2, ARPC3, ARPC4, ASB14, ASNS, ASS1, ATIC, ATP2A2, ATP5F1A, ATP5F1B, ATP5F1C, ATP5F1D, ATP5IF1, ATP5ME, ATP5PD, ATP5PF, ATP5PO, B2M, BANF1, BCAP31, BCAS2, BOLA2, BRF1, BSG, BTF3, BUD31, C1QBP, CACYBP, CALR, CALU, CAND1, CANX, CAP1, CAPRIN1, CAPZA1, CAPZB, CARHSP1, CBR1, CBX3, CCT2, CCT3, CCT4, CCT5, CCT6A, CCT7, CCT8, CD44, CD48, CD59, CD74, CDC42, CDV3, CFL1, CHMP4B, CIRBP, CLIC1, CLIC4, CLTC, CMPK1, CNBP, CNDP2, CNN2, CNPY2, COPA, COPB2, COPE, COPS2, COPZ1, CORO1A, CORO1C, COX4I1, COX5A, COX6B1, COX6C, COX7A2, COX7C, CPSF1, CREG1, CRIP1, CS, CSE1L, CSTB, CTAG2, CTSD, CYB5B, CYCS, CYRIB, DAAM2, DAZAP1, DBI, DCD, DDB1, DDOST, DDT, DDX1, DDX17, DDX18, DDX21, DDX5, DES, DHX15, DHX9, DKC1, DLAT, DLD, DNAJA1, DNAJA2, DNAJA3, DNAJB1, DNAJB11, DNAJC19, DNAJC8, DPP3, DPYSL2, DSTN, DUT, DYNC1H1, ECHS1, ECI1, EEF1B2, EEF1D, EEF1G, EEF2, EFTUD2, EIF1, EIF2S1, EIF2S2, EIF3A, EIF3B, EIF3F, EIF3G, EIF3H, EIF3I, EIF3J, EIF3K, EIF3L, EIF4A3, EIF4B, EIF4G1, EIF4H, EIF5, EIF5A, ELAVL1, ELOB, EMD, EMG1, ENO1, EPRS1, ERAP1, ERH, ERP29, ERP44, ETF1, ETFA, EWSR1, EZR, FABP5, FAH, FARSA, FARSB, FASN, FAT3, FBL, FDPS, FEN1, FERMT3, FH, FIS1, FKBP11, FKBP1A, FKBP2, FKBP3, FKBP4, FLAD1, FLG, FLNA, FRMD4B, FSBP, FUS, G3BP1, G3BP2, G6PD, GABARAPL2, GALM, GANAB, GAPDH, GART, GCN1, GDI1, GDI2, GET4, GFPT1, GLO1, GLRX3, GOT1, GOT2, GPI, GRPEL1, GRSF1, GSS, GSTP1, GYG1, H1-2, H1-3, H1-4, H1-5, H2AC21, H4C1, HADH, HADHA, HADHB, HARS1, HBP1, HCLS1, HDGF, HINT1, HLA-A, HLA-DRA, HM13, HMGA1, HMGB1, HMGB2, HMGN2, HMGN5, HNRNPA0, HNRNPA2B1, HNRNPA3, HNRNPAB, HNRNPD, HNRNPDL, HNRNPF, HNRNPH1, HNRNPH3, HNRNPK, HNRNPL, HNRNPM, HNRNPR, HNRNPU, HP1BP3, HPRT1, HSD17B10, HSD17B12, HSP90AA1, HSP90AB1, HSP90B1, HSPA4, HSPA5, HSPA8, HSPA9, HSPB1, HSPD1, HSPE1, HSPH1, HYOU1, IARS1, IDH2, IFI30, IGF2R, IGL, ILF2, ILF3, IMMT, IMPDH2, INPP5D, IPO5, IPO9, IQGAP1, ITGA3, JCHAIN, KARS1, KATNAL2, KHSRP, KIF5C, KPNB1, KRT1, KRT10, KRT14, KRT2, KRT9, LAMP1, LAMP2, LAP3, LCP1, LDHA, LDHB, LGALS1, LIMS2, LMAN1, LMAN2, LMNA, LMNB1, LONP1, LRP5, LRPPRC, LRRC59, LSM8, LSP1, LTV1, LYPLA1, LZIC, MACROH2A1, MANF, MAP1S, MAPRE1, MARCKS, MAT2A, MATR3, MCM2, MCM3, MCM4, MCM5, MCM6, MCM7, MDH1, MDH2, MESD, MIF, MORN3, MRPL12, MRPL49, MRPL9, MSN, MT-ATP6, MTHFD1, MTPN, MYCBP, MYDGF, MYH14, MYH9, MYL6, MZB1, NACA, NAMPT, NANS, NAP1L1, NARS1, NASP, NAXE, NDUFA10, NDUFA5, NDUFAF4, NDUFB10, NEDD8, NES, NHERF1, NME1, NMT1, NOL8, NOLC1, NONO, NOP58, NPEPPS, NPM1, NPM3, NSUN4, NUCLEOLIN, NUDC, NUDT21, NUMA1, OAT, OCIAD1, OGDH, OLA1, OPA1, OTUB1, OXCT1, P4HB, PA2G4, PABPC1, PABPC4, PAGE5, PAICS, PARK7, PARP1, PCBP1, PCBP2, PCK2, PCNA, PDAP1, PDHB, PDIA3, PDIA4, PDIA6, PDLIM1, PEBP1, PFAS, PFDN2, PFDN5, PFDN6, PFKP, PFN1, PGAM1, PGD, PGGT1B, PGK1, PGLS, PHB1, PHB2, PHF20L1, PHGDH, PHPT1, PICALM, PKM, PLP2, PMPCB, PNP, POLR1B, PPA1, PPIA, PPIB, PPM1G, PPP2R1A, PRDX1, PRDX2, PRDX3, PRDX4, PRDX5, PRDX6, PRKCSH, PRKDC, PRPF8, PRPSAP2, PSAP, PSAT1, PSMA1, PSMA2, PSMA3, PSMA4, PSMA5, PSMA6, PSMA7, PSMB1, PSMB2, PSMB3, PSMB4, PSMB5, PSMB6, PSMC1, PSMC2, PSMC3, PSMC4, PSMC5, PSMC6, PSMD11, PSMD13, PSMD14, PSMD2, PSMD3, PSMD7, PSME1, PSME2, PSME3, PSMF1, PTBP1, PTGES3, PTMA, PTRH2, PYCR2, RAB10, RAB5C, RAB7A, RACK1, RAN, RANBP1, RANGAP1, RBKS, RBM39, RBM8A, RCN1, REXO2, RMDN3, RNPS1, RPA3, RPL10, RPL10A, RPL11, RPL12, RPL13, RPL14, RPL15, RPL17, RPL18, RPL18A, RPL19, RPL21, RPL22, RPL23, RPL23A, RPL24, RPL27, RPL27A, RPL28, RPL29, RPL30, RPL31, RPL32, RPL34, RPL35, RPL35A, RPL37, RPL38, RPL4, RPL5, RPL6, RPL7, RPL7A, RPL8, RPL9, RPLP0, RPLP1, RPLP2, RPN1, RPN2, RPS10, RPS11, RPS12, RPS13, RPS14, RPS15, RPS15A, RPS16, RPS17, RPS18, RPS19, RPS2, RPS20, RPS21, RPS23, RPS24, RPS25, RPS26, RPS28, RPS3, RPS3A, RPS4X, RPS5, RPS6, RPS7, RPS8, RPS9, RPSA, RRBP1, RRM2, RSL1D1, RTCB, RUVBL1, RUVBL2, S100A11, S100A4, SAFB, SAP18, SEC61B, SERBP1, SF1, SF3B1, SF3B2, SFN, SFPQ, SHMT2, SKIL, SKP1, SLC1A5, SLC25A3, SLC25A31, SLC25A5, SLC25A6, SLC2A1, SLC3A2, SLIRP, SMPD2, SND1, SNRNP200, SNRPA1, SNRPD1, SNRPD2, SNRPD3, SNRPE, SNRPF, SNU13, SOD1, SPCS2, SPTAN1, SPTBN2, SRP14, SRP68, SRSF1, SRSF10, SRSF2, SRSF3, SRSF5, SRSF6, SRSF7, SSB, SSBP1, SSR1, SSR3, SSR4, SSRP1, STIP1, STK4, STMN1, STMN2, STT3A, STXBP1, SUB1, SURF4, SYNCRIP, TAF15, TAGLN2, TALDO1, TARS1, TBCA, TCP1, TFRC, TIMM13, TIMM50, TKT, TLN1, TMCO1, TMED10, TMED2, TMEM109, TMPO, TMSB4X, TNS3, TPD52, TPI1, TPR, TPT1, TRA2B, TRAP1, TRAPPC12, TRIM25, TRIM28, TRMT112, TRUB1, TSN, TTBK1, TUBA4A, TUFM, TWF2, TXN, TXN2, TXNDC5, TYMP, U2AF2, UAP1, UBA1, UBAP2L, UBE2L3, UCHL1, UFC1, UFM1, UGP2, USF3, USO1, USP14, USP5, UTP3, UTS2, VARS1, VCP, VDAC1, VDAC2, VDAC3, VIM, VPS35, WARS1, WDR1, XPO1, XRCC5, XRCC6, YARS1, YBX1, YWHAB, YWHAE, YWHAG, YWHAH, YWHAQ, YWHAZ, ZNF207

Column: ac1c05487_si_002.xlsx-Table_S11-Unnamed_2
Caption: ac1c05487_si_002.xlsx
Genes (456): AARS1, ABCF1, ACAA2, ACADVL, ACAT1, ACAT2, ACLY, ACO2, ACOT7, ACTA1, ACTB, ACTL8, ACTR2, ACTR3, ADSS2, AHCY, AHNAK, AHSA1, AIFM1, AIMP1, AK2, ALB, ALDOA, ALYREF, ANP32A, ANP32B, ANP32E, ANXA11, ANXA2, ANXA5, APEX1, APMAP, APRT, ARCN1, ARF3, ARHGDIA, ARHGDIB, ASS1, ATAD3A, ATIC, ATP2A2, ATP5F1A, ATP5F1B, ATP5F1C, ATP5F1D, ATP5IF1, ATP5MC1, ATP5PD, ATP5PO, B2M, BANF1, BCAP31, BLVRB, BTF3, C1QBP, CACYBP, CALM1, CALR, CAND1, CANX, CAP1, CAPZB, CBX3, CCT2, CCT3, CCT4, CCT5, CCT6A, CCT7, CCT8, CDC37, CDK2, CFL1, CHMP4B, CKB, CLIC1, CLIC4, CLN6, CLTC, CNBP, CNDP2, CNN2, CORO1A, COX5A, COX7A2, COX7C, CPNE3, CS, CSE1L, CSRP1, CSTB, CTSS, CYBB, CYRIB, DCD, DDOST, DDT, DDX17, DDX39B, DDX3X, DDX5, DHX9, DKC1, DOCK7, DUT, EDF1, EEF1A1, EEF1B2, EEF1D, EEF1G, EEF2, EFHD2, EIF1AX, EIF2S1, EIF2S3, EIF4A1, EIF4G1, EIF4H, EIF5A, ELAVL1, ENO1, EPRS1, ERP29, ETFA, EZR, FASN, FBLL1, FH, FHL1, FKBP4, FLG2, FUS, GANAB, GAPDH, GARS1, GDI2, GOT2, GPI, GRPEL1, H1-3, H1-4, H2AC1, H2BC13, H2BC21, H3-4, HADHA, HLA-A, HLA-B, HMGA1, HMGB1, HMGB2, HMGN1, HNRNPA1, HNRNPA2B1, HNRNPAB, HNRNPC, HNRNPD, HNRNPDL, HNRNPH1, HNRNPK, HNRNPL, HNRNPM, HNRNPR, HNRNPU, HRNR, HSD17B10, HSP90AA1, HSP90AB1, HSP90B1, HSPA1B, HSPA4, HSPA5, HSPA8, HSPA9, HSPB1, HSPD1, HSPE1, HSPH1, HYOU1, IDH3A, ILF2, ILF3, IMPDH2, IPO7, IQGAP1, KHDRBS1, KHSRP, KPLCE, KRT1, KRT10, KRT14, KRT2, KRT5, KRT9, LCP1, LDHA, LDHB, LGALS1, LMNA, LMNB1, LOC102724023, LRPPRC, LRRC59, LRRFIP1, LSM7, LSP1, MANF, MARCKS, MAT2A, MATR3, MCM3, MDH1, MDH2, MGST1, MIF, MOB1B, MRPL12, MSN, MT1X, MYDGF, MYH9, MYL12B, MYL6, MZB1, NACA, NAMPT, NAP1L1, NAP1L4, NARS1, NASP, NEDD8, NF1, NME2, NMT1, NONO, NOP56, NPM1, NUCLEOLIN, NUDC, NUDT5, OTUB1, P4HB, PA2G4, PABPC1, PAICS, PARK7, PARP1, PCBP1, PCBP2, PCNA, PDCD5, PDIA3, PDIA4, PDIA6, PEBP1, PFDN2, PFDN6, PFKM, PFN1, PGAM1, PGD, PGK1, PHB1, PHB2, PKM, PLS3, PNP, PPA1, PPIA, PPIB, PPM1G, PRDX1, PRDX2, PRDX3, PRDX4, PRDX5, PRDX6, PRKCSH, PRMT1, PSMA1, PSMA3, PSMA4, PSMA5, PSMA6, PSMA7, PSMB1, PSMB8, PSMC5, PSMD11, PSMD14, PSME1, PSME3, PTBP1, PTGES3, PTMA, RAB11A, RAB1A, RAB5C, RAB7A, RAC2, RACK1, RAN, RANBP1, RAP1B, RBBP4, RBMX, RCC2, REEP5, RNH1, RPL10A, RPL11, RPL12, RPL13, RPL14, RPL15, RPL17, RPL18A, RPL19, RPL21, RPL22, RPL23, RPL23A, RPL24, RPL26, RPL27, RPL27A, RPL28, RPL29, RPL3, RPL30, RPL31, RPL34, RPL35, RPL35A, RPL36A, RPL38, RPL4, RPL5, RPL6, RPL7, RPL7A, RPL8, RPLP0, RPLP2, RPN1, RPN2, RPS10, RPS11, RPS12, RPS13, RPS15A, RPS16, RPS18, RPS19, RPS2, RPS20, RPS21, RPS23, RPS24, RPS28, RPS3, RPS3A, RPS4X, RPS5, RPS6, RPS7, RPS8, RPS9, RPSA, RSL1D1, RTCB, RUVBL1, S100A11, S100A4, SAMHD1, SEC61A1, SERBP1, SET, SF3A3, SF3B3, SFPQ, SH3BGRL3, SHMT1, SHMT2, SLC25A3, SLC25A5, SLC25A6, SND1, SNRPD3, SNRPE, SOD1, SORD, SPCS3, SRP14, SRP9, SRPRB, SRSF1, SRSF3, SRSF6, SRSF8, SSB, SSR1, STIP1, STMN1, SUB1, SYNCRIP, TAGLN2, TALDO1, TBCA, TCP1, TFRC, TKT, TMED9, TMOD3, TMSB4X, TMX2, TNPO1, TPD52, TPM3, TPM4, TRA2B, TRAP1, TUBA1A, TUBA4A, TUBB, TUBB4B, TUFM, TWF2, TXN, TXNDC5, U2AF2, UBA1, UBA52, UBAP2L, UBE2I, UBE2L5, UBE2M, UBE2V1, UQCRB, USP14, VCP, VDAC1, VDAC2, VDAC3, VIM, WDR1, WDR12, XRCC5, XRCC6, YARS1, YBX1, YWHAB, YWHAE, YWHAG, YWHAQ, YWHAZ
